Source: Rummagene, which extracts columns of genes from supplementary tables. Genes are given as human symbols even where the study used another organism, and not in the table's order.

Genes (6): EGFR, IL6, JAK2, MCL1, PTEN, STAT3
Column: 41598_2017_Article_11943.nxml--Signaling_molecules
Caption: of Pharmaco-miR, 27 sets containing members of miR-17-92 cluster and sorafenib were identified (Table **5**)  Pharmacogenomic set of members belonging to miR-17-92 cluster, their targets and sorafenib as predicted by Pharmaco-miRSTAT3MCL1RAF1MAPK1MAPK14MAPK9MAPK4MAPK6

Genes (8): MAPK1, MAPK14, MAPK4, MAPK6, MAPK9, MCL1, RAF1, STAT3
Column: 41598_2017_Article_11943.nxml--Pharmaco-miR_putative_effector_gene

Paper: PMC5597599
